Paper: PMC3563519
Gene lists read by software from the paper's tables and supplementary files (Rummagene). Names were converted to human gene symbols, whatever the organism studied; row order is not kept.

Column: 1471-2164-14-52.nxml--Gene
Caption: five class I genes, ten class II genes and three class III genes (Table **3**)  Numbers of reads per million mapping to known canine MHC genes, summarised for the various tissues plus the combined assembly (see Methods for details)IntestineDLA-64DLA-79DLA-88 PrecursorDLA-88TapasinBTNL2CD74DLA-DRADQ Alpha precursorHLA-DMAHLA-DOAHLA-DOBHLA-DPB1HLA-DQB1HLA-DRB1IK cytokineRFX3BAG6HSP70LTATNF
Genes (13): HLA-DPB1 HLA-DOA HLA-DMA BAG6 CD74 RFX3 BTNL2 HLA-DQB1 HLA-DRB1 TNF LTA HSPA1A HLA-DOB
